Gene lists read by software from the paper's tables and supplementary files (Rummagene). Names were converted to human gene symbols, whatever the organism studied; row order is not kept.

Genes (2052): AAMP, AASS, AATF, ABAT, ABCA5, ABCB4, ABHD12B, ABHD15, ABHD16A, ABHD5, ABITRAM, ABL1, ACAA2, ACAP2, ACIN1, ACLY, ACO1, ACOT1, ACTA2, ACTC1, ACTG2, ACTN2, ACTR10, ADAM9, ADAMTS12, ADAMTS13, ADCK5, ADGRB2, ADI1, ADO, ADORA2A, ADORA2B, ADPRHL1, ADPRM, ADRA1D, ADSS2, AFAP1L2, AFG2B, AFP, AGA, AGAP3, AGK, AGMO, AGPS, AGTRAP, AHDC1, AHNAK2, AIMP2, AKR7A2, AKT1, ALCAM, ALDH1A2, ALDH3A2, ALDH6A1, ALG1, ALG10B, ALG6, ALKAL1, ALKBH4, ALOXE3, AMACR, AMH, AMY2B, ANAPC10, ANGPTL3, ANKDD1B, ANKRD12, ANKRD13A, ANKRD18B, ANKRD26, ANKRD34A, ANKRD36, ANKRD36B, ANKRD36C, ANKRD40, ANKRD9, ANO3, AP2A1, AP3S2, AP4E1, APBA2, APEX1, APLP1, APOBR, APOL4, APOOL, ARF4, ARG2, ARHGAP25, ARHGAP8, ARHGEF1, ARHGEF10L, ARHGEF15, ARHGEF26, ARHGEF28, ARHGEF3, ARHGEF5, ARHGEF6, ARHGEF7, ARID4B, ARID5A, ARL6IP1, ARL6IP4, ARLN, ARMC9, ARPC4, ARSA, ARSK, ASAH2B, ASB3, ASF1B, ASNS, ASNSD1, ASPH, ATF5, ATF6B, ATF7, ATG101, ATG12, ATG13, ATG2B, ATG4B, ATG9A, ATL2, ATOH8, ATP10B, ATP11A, ATP13A1, ATP1A3, ATP5MG, ATP5MK, ATP5PB, ATP6V0A1, ATP6V1A, ATP6V1B2, ATP6V1F, ATRIP, ATRX, ATXN7L3B, AUP1, AURKAIP1, AXIN2, B3GALNT2, B3GAT1, B3GNT7, B4GALT2, BAG3, BAIAP2L1, BAMBI, BANK1, BANP, BARHL2, BBS4, BCAS2, BCAT1, BCAT2, BCHE, BCL2L2, BECN1, BEND7, BEST1, BEST2, BEX1, BHLHE40, BHLHE41, BICDL1, BIVM-ERCC5, BLTP2, BMP2K, BMPR2, BOP1, BORCS8, BPIFC, BRD2, BRF1, BRI3, BRIX1, BRK1, BRS3, BTBD2, BTC, BTN1A1, BTN2A1, BTRC, BUD23, C12orf75, C14orf93, C15orf40, C15orf62, C16orf96, C17orf58, C18orf21, C19orf33, C19orf73, C1GALT1C1L, C1QTNF9B, C1R, C1S, C1orf115, C1orf122, C1orf53, C1orf54, C20orf144, C20orf96, C2orf68, C3orf38, C6orf136, C7orf25, C8orf33, C9orf152, C9orf78, CA5B, CAAP1, CABIN1, CABP1, CACNA1H, CACNA1I, CACNA2D4, CACNB1, CACNB2, CADM1, CADM4, CALHM5, CALM2, CAMK2B, CAPN12, CAPN5, CAPS2, CARD10, CARTPT, CASKIN1, CASP2, CASP9, CASTOR2, CATSPER4, CATSPERQ, CBX6, CC2D1A, CC2D2A, CCBE1, CCDC110, CCDC13, CCDC157, CCDC175, CCDC181, CCDC188, CCDC24, CCDC28B, CCDC43, CCDC50, CCDC59, CCDC61, CCDC62, CCDC91, CCN4, CCN6, CCNB1IP1, CCNB3, CCND2, CCND3, CCNE2, CCNJL, CCNT1, CD101, CD164, CD1D, CD320, CD36, CD40, CD81, CDA, CDAN1, CDC123, CDC14A, CDC42BPA, CDC42EP3, CDC42EP4, CDC42SE2, CDC7, CDCA2, CDCA5, CDH20, CDK3, CDK7, CDKN2D, CDKN3, CDR2L, CDT1, CEBPA, CEMIP, CEMP1, CENPM, CEP135, CEP152, CEP295, CEP68, CEP72, CEP83, CERS2, CERS5, CETN3, CFAP107, CFAP20DC, CFAP74, CGNL1, CGREF1, CHAC2, CHCHD2, CHCHD6, CHD4, CHFR, CHGA, CHLSN, CHMP1B, CHMP2B, CHMP4A, CHP1, CHRNA5, CHRNB1, CHST13, CHST2, CHST3, CHST6, CHST7, CHTF18, CIAO1, CIB1, CILP2, CIRSR, CIT, CKAP4, CLCN5, CLDN19, CLIP2, CLK1, CLPSL2, CLSTN3, CMC4, CMIP, CMTM3, CMTM6, CMTM7, CNKSR3, CNNM1, CNNM2, CNP, COA3, COA4, COG5, COL11A2, COL18A1, COL24A1, COL27A1, COL2A1, COL4A3, COL8A2, COMMD2, COMMD4, COMMD7, COPB1, COPG1, COQ7, COX16, COX18, COX7A2, COX8C, CP, CPA5, CPEB4, CPED1, CPLANE1, CPNE3, CPNE9, CPSF4, CPSF6, CPT1A, CPT2, CPXM2, CR2, CRB2, CRB3, CRIP3, CRTC3, CRY2, CRYAB, CRYGS, CRYM, CSMD1, CSNK1E, CSNK1G1, CSNK2A2, CSNK2B, CSPP1, CSRNP1, CSRP1, CST1, CTAGE15, CTDSPL2, CTNNB1, CTSH, CTSZ, CTU1, CUL2, CWC22, CWC25, CXCL14, CXCL3, CXCL6, CYB561D2, CYFIP2, CYP1B1, CYP26C1, CYP27A1, CYP2B6, CYP2D7, CYP2F1, CYP51A1, CYSLTR2, CYTL1, CZIB, DACT2, DAZAP2, DBN1, DCDC1, DCTD, DCTN5, DCUN1D5, DDTL, DDX18, DDX19A, DDX20, DDX39A, DDX5, DEF8, DENND2C, DENND5B, DENR, DFFB, DGKA, DGKG, DHRS11, DHRS3, DHRS7B, DHRSX, DHX16, DHX30, DHX34, DHX9, DIAPH3, DIDO1, DIP2B, DIPK1B, DIXDC1, DLGAP4, DMP1, DMRTA2, DMXL1, DNAAF11, DNAH1, DNAH10, DNAJA2, DNAJB11, DNAL1, DNALI1, DNMT3A, DNPH1, DOCK9, DOK1, DOK3, DOK5, DOK6, DONSON, DPH5, DPP10, DPPA3, DRAM1, DRC2, DRC8, DRICH1, DSC2, DSC3, DTL, DTX3L, DUSP16, DUSP22, DUSP26, DUSP5, DYM, DYNLL2, DYNLT3, DYNLT5, DYRK4, DZIP3, E2F5, EAF1, EAF2, ECD, ECE1, ECHDC1, ECSIT, EDEM2, EDN1, EEF1A1, EEF2KMT, EFCAB14, EFEMP2, EFHD2, EFNA1, EFNA2, EFNB1, EFR3B, EGFL6, EGFL7, EGR2, EHBP1, EID2, EID3, EIF1B, EIF3D, EIF4B, EIF4E1B, EIF4E3, EIF4EBP1, EIF5A, ELAPOR2, ELF5, ELK1, ELMOD1, EMC2, EMD, EMILIN3, EML4, EML5, EMSY, ENPP5, ENTPD7, ENTPD8, ENTR1, EPC2, EPCAM, EPHA4, EPSTI1, EQTN, ERAL1, ERBB2, ERBIN, ERLEC1, ERLIN1, ERLIN2, ERMAP, ESD, ESX1, ESYT2, ETFBKMT, ETV7, EVA1B, EVI5, EXOSC7, F3, FADS2, FAF2, FAIM2, FAM131C, FAM167A, FAM167B, FAM171B, FAM178B, FAM184B, FAM187A, FAM204A, FAM209A, FAM219A, FAM227B, FAM234B, FAM86B1, FANCA, FANCB, FAR2, FASTKD2, FAT2, FBLIM1, FBLN1, FBLN2, FBXL15, FBXL20, FBXL22, FBXL7, FBXO17, FBXO22, FBXO40, FBXO6, FCHO1, FCHO2, FCHSD1, FERD3L, FEV, FGF12, FGF23, FGF9, FHIP1A, FHL1, FIBIN, FIRRM, FJX1, FKBP1A, FKBP1B, FKBPL, FLNA, FLOT1, FLYWCH2, FMNL1, FMNL3, FMO1, FMO5, FN1, FNDC5, FNDC8, FNIP1, FNTB, FOCAD, FOXD1, FOXJ2, FOXK2, FOXM1, FOXO3B, FPR2, FRAT2, FREM1, FRG2C, FRMD5, FSBP, FSCN1, FTH1, FTSJ1, FUBP1, FUCA1, FUNDC2, FUT8, FXYD1, FXYD7, FYB1, FYCO1, FYRD1, FZD4, FZD8, FZD9, GAB4, GABRB1, GABRG3, GAL3ST1, GAL3ST4, GALNT1, GAPDH, GAPDHS, GAR1, GAS2L3, GCAT, GCC1, GCC2, GCK, GCLC, GCNT4, GCSH, GDA, GDAP1L1, GDF15, GET3, GFI1B, GGT1, GHDC, GHR, GHRH, GINS4, GJA3, GJC2, GLCCI1, GLDN, GLIS2, GLRA3, GLT8D1, GLYATL1B, GMPPB, GNAS, GNB2, GNG5, GNPDA1, GOLGA6A, GOLGA7, GOLGA8B, GOLGA8N, GOLIM4, GOT1, GPC1, GPHA2, GPR135, GPR160, GPR35, GPR39, GPR61, GPR63, GPR87, GPRASP3, GPRC5D, GPS2, GPSM1, GPSM2, GPX1, GRAP2, GRB14, GRIK4, GRIK5, GRIN2B, GRIN2D, GRIPAP1, GRK4, GRM7, GRN, GRSF1, GSDMC, GSE1, GSG1, GSTM2, GSTM5, GSX1, GTF2A2, GTF2H2C, GTF2H4, GTF2I, GTF2IRD2, GTF3C3, GTF3C6, GTPBP1, GUCY1A1, GYS2, H2AC13, H2AX, H2AZ1, HABP4, HAS1, HAUS2, HCN2, HDLBP, HECTD2, HECW1, HELQ, HEXD, HEY2, HGSNAT, HIF1A, HIGD2A, HIP1R, HLA-DPA1, HLCS, HLF, HMBS, HMGA1, HMGN2, HNRNPAB, HNRNPC, HNRNPDL, HNRNPUL2, HOOK3, HPS5, HRAS, HS6ST2, HSCB, HSDL2, HSP90AB1, HSPA12A, HSPA14, HSPA1L, HTR3A, HTRA1, HTRA2, HYAL3, HYAL4, HYPK, IDH3A, IDUA, IER2, IFI30, IFI35, IFITM1, IFT54, IGFBP5, IGSF1, IGSF10, IGSF11, IGSF8, IK, IL15RA, IL17RA, IL17RE, IL7R, ILDR1, ILF2, ILKAP, IMP4, IMPDH1, INAVA, ING2, ING4, ING5, INHBB, INO80D, INPP5F, INSIG1, INSYN2A, INTU, IP6K2, IPMK, IQCB1, IQCK, IQGAP1, IRF2BP2, IRF3, IRX3, ISLR2, ISOC2, ITFG2, ITGA3, ITGB7, ITPA, ITPR1, ITPRIPL1, JAG2, JAK3, JAKMIP3, JAM2, JMJD7-PLA2G4B, JPH2, JUND, KANSL3, KASH5, KAT6A, KAT8, KATNAL2, KCNA4, KCNC4, KCND2, KCNIP2, KCNIP3, KCNK2, KCNMB3, KCTD12, KCTD14, KCTD2, KCTD5, KCTD6, KCTD7, KDELR1, KDELR3, KDM3A, KDM4C, KEL, KGD4, KHDC4, KHSRP, KIAA0513, KIAA1143, KIAA1671, KIAA1958, KIF12, KIF15, KIF18A, KIF3A, KIF7, KIF9, KIFC1, KIN, KIZ, KLF6, KLHDC10, KLHL1, KLHL4, KMT2C, KMT2D, KNDC1, KPNA1, KPNA3, KRAS, KRIT1, KYAT1, L3MBTL1, LAD1, LAMA2, LAMA4, LAMP3, LANCL3, LAP3, LARGE1, LARGE2, LASP1NB, LAYN, LBX1, LCLAT1, LDHB, LEMD1, LENG9, LETM1, LETMD1, LGALS12, LGALSL, LGR4, LHFPL6, LHX8, LIAT1, LILRB3, LIMA1, LIMD2, LIN54, LIPJ, LITAF, LLGL1, LLGL2, LMBR1L, LMLN, LMOD3, LMTK1, LMX1B, LONRF1, LPCAT4, LPIN3, LPL, LRCH3, LRFN4, LRIF1, LRRC2, LRRC3, LRRC32, LRRC42, LRRC4C, LRRC58, LRRC70, LRRC8D, LRRFIP1, LRRFIP2, LSM1, LURAP1, LYN, LYSET, LZTR1, LZTS1, LZTS2, M6PR, MAD1L1, MAGED2, MAN2B1, MAP2K2, MAP3K10, MAP3K12, MAP3K14, MAP3K15, MAP3K6, MAP7D1, MAP7D2, MAPKBP1, MAPT, MARCKSL1, MASP1, MAVS, MBLAC1, MBNL2, MBOAT2, MBP, MCC, MCCC1, MCEMP1, MCF2L2, MCFD2, MCHR2, MCL1, MCM2, MCM7, MCM8, MCMBP, MCOLN1, MDC1, MDFI, MDH2, MED16, MED23, MED31, MEGF10, MEIG1, MEIS2, MELK, MEPCE, MEPE, MERTK, METTL17, METTL22, METTL26, METTL2B, MFNG, MFSD11, MGA, MICAL1, MICAL2, MID1IP1, MIDN, MIOS, MIOX, MIPOL1, MITF, MKRN2OS, MLLT3, MLPH, MME, MMGT1, MMRN1, MOB4, MORC2, MORN4, MPC1, MPG, MPHOSPH9, MPPED1, MPPED2, MRAS, MRI1, MROH6, MROH8, MRPL13, MRPL14, MRPL16, MRPL28, MRPL30, MRPS12, MRPS16, MRPS2, MRPS28, MRTFB, MST1R, MT-ND4L, MT1E, MT1F, MTAP, MTF1, MTFR2, MTHFD2, MTMR10, MTMR12, MTMR3, MTMR6, MTMR8, MTPN, MTREX, MUC1, MUC5AC, MUS81, MUSK, MVK, MYCBP2, MYCN, MYG1, MYO15A, MYO18A, MYO1H, MYRFL, MYZAP, MZF1, NAA10, NAA50, NABP2, NACAD, NADK, NADK2, NAGLU, NANS, NAPSA, NARS2, NAT10, NAV2, NAXD, NBEA, NBPF8, NCAM1, NCAPD3, NCAPG2, NCF2, NCKAP1, NCKAP5, NCKAP5L, NCOA3, NDE1, NDFIP2, NDRG2, NDUFA1, NDUFA8, NDUFAF3, NDUFAF4, NDUFB11, NDUFB6, NDUFB7, NDUFS7, NDUFV1, NECAP1, NEDD8, NEGR1, NELFA, NEUROD2, NF1, NFATC1, NFX1, NFYB, NGFR, NHEJ1, NHLRC3, NIBAN1, NIFK, NIPA1, NIPAL2, NIPSNAP2, NIPSNAP3A, NKAIN1, NKD2, NMT1, NNT, NOL6, NOL7, NOS1, NOSIP, NPC1, NPIPA3, NPIPA5, NPIPB6, NPIPB9, NPPB, NPTX1, NPY2R, NQO1, NR1H2, NR5A2, NRF1, NRG1, NRXN1, NSD3, NSG1, NSL1, NSMCE1, NSUN2, NSUN5, NT5C2, NT5DC2, NT5M, NUCB1, NUDCD3, NUDT1, NUDT14, NUFIP2, NUMA1, NUP35, NUP62CL, NUP85, NUP93, NUTF2, NUTM2F, NXF1, NXN, NXPH2, NXT2, NYAP1, NYX, OAZ2, OCIAD1, ODF2L, OGFR, OLFML2B, OPCML, OPLAH, OPRL1, ORAI1, ORAI3, ORC4, OSBPL10, OSBPL8, OSGIN2, OTX2, P2RY8, P3H3, P4HA2, PABIR2, PABIR3, PABPN1, PAK4, PALLD, PAM, PAM16, PAMR1, PAN2, PAN3, PANK2, PAPLN, PARD6G, PARM1, PARN, PARS2, PASK, PAWR, PAX1, PAX3, PAXIP1, PCDH1, PCDH9, PCDHA6, PCDHB10, PCDHGA4, PCDHGB4, PCDHGB5, PCGF5, PCGF6, PCLO, PCNX4, PCSK5, PCYT1B, PDCD7, PDE4D, PDE5A, PDGFA, PDHB, PDP1, PDZRN3, PER1, PEX11A, PEX16, PEX3, PFDN2, PGA4, PGBD1, PGM5, PGRMC2, PHF21B, PHLDA1, PHLDA3, PHTF2, PHYHIP, PHYKPL, PI15, PI4KB, PIERCE1, PIGA, PIGL, PIGS, PIK3AP1, PIK3C3, PIK3CB, PIK3R2, PILRB, PIMREG, PINLYP, PIP5K1B, PIP5K1C, PITHD1, PITPNB, PITX3, PIWIL4, PKHD1, PKP2, PKP3, PLA2G12B, PLA2G1B, PLA2G3, PLA2R1, PLAG1, PLAT, PLAUR, PLCB1, PLCB3, PLCD4, PLCG2, PLD2, PLD6, PLEC, PLEKHA1, PLEKHD1, PLEKHF2, PLK1, PLP1, PLP2, PLPP6, PLPPR3, PLXNA1, PLXNB2, PLXNB3, PM20D2, PMCH, PML, PMPCB, PMS2, PMVK, PNLIPRP1, PNO1, PNPLA2, PNPLA5, PNPLA6, PNRC2, POGK, POGLUT1, POLA1, POLE, POLM, POLR2I, POLR2J, POLR2J2, POLR2K, POLR2L, POLR3C, POLR3K, POU2F2, PPFIA4, PPIB, PPID, PPIG, PPIL3, PPM1J, PPP1R12C, PPP1R13L, PPP1R14A, PPP1R26, PPP1R2B, PPP1R3C, PPP1R7, PPP2CA, PPP2R2C, PPP2R5C, PPP4R3A, PPRC1, PPT2, PPTC7, PRAF2, PRAP1, PRDM1, PRDM10, PRDM15, PREB, PRIM1, PRIMPOL, PRKAA1, PRKAG1, PRKAR1A, PRKAR2A, PRKN, PROB1, PRODH, PROP1, PRR14, PRR15, PRR15L, PRR16, PRR5-ARHGAP8, PRRC2A, PRSS16, PRSS22, PSD3, PSMA5, PSMB8, PSMB9, PSMD11, PSMD13, PSMD3, PSMD4, PSMG1, PSMG3, PSTK, PSTPIP1, PTBP3, PTCH1, PTER, PTGDR2, PTGES, PTGES3, PTGES3L, PTK2B, PTMA, PTOV1, PTP4A1, PTP4A3, PTPMT1, PTPN3, PTPN4, PTPN5, PTPRB, PTPRF, PTPRU, PUM1, PUS7L, PVRIG, PWP1, PWWP2B, PYCR1, PYDC1, PYURF, QPCTL, QRICH1, R3HCC1L, RAB11FIP1, RAB25, RAB37, RAB42, RAB43, RAC2, RAD18, RAD23B, RAD50, RAD51AP1, RAD54L, RAG2, RAI1, RALGAPA1, RALY, RANBP2, RANBP3L, RASGRF1, RASGRP3, RASL11A, RASSF1, RASSF10, RASSF7, RAVER2, RBBP6, RBM22, RBM24, RBM26, RBM34, RBM39, RBM6, RBM7, RBM8A, RBP5, RBPMS2, RC3H2, RCCD1, RCN3, RCOR3, RELL2, RELT, RETSAT, RFX5, RGL1, RGMA, RGS5, RGS7, RHBDD1, RHBDL3, RHEBL1, RIDA, RIF1, RIMKLA, RIMOC1, RIN1, RIOK1, RIT1, RLF, RLN2, RMI2, RND2, RNF11, RNF14, RNF144B, RNF166, RNF185, RNF2, RNF216, RNF24, RNF38, RNF40, RNF43, RNF44, RNF6, RNGTT, RNH1, ROBO3, ROM1, RPA3, RPA4, RPF1, RPGR, RPIA, RPL13A, RPL23A, RPL26L1, RPL28, RPL34, RPL36AL, RPL38, RPL39, RPL4, RPRD1B, RPRML, RPS10-NUDT3, RPS21, RPS6, RPS6KA4, RPS7, RPS9, RPSA, RPUSD4, RRM2, RRP15, RRP1B, RRP9, RSPO3, RTL8A, RTL9, RTN2, RUFY1, RUFY2, RUMY2, RUNX1T1, RUNX2, RWDD2A, RWDD2B, RWDD3, RXFP3, S100A14, S100B, S1PR3, S1PR5, SAAL1, SALL3, SALL4, SAMD12, SAMD14, SAMD5, SAMM50, SAMSN1, SAPCD2, SARDH, SART3, SAT2, SATB1, SAYSD1, SBF1, SBF2, SBNO2, SBSN, SC5D, SCAF1, SCD5, SCFD1, SCN4A, SCN9A, SCNN1D, SCRT2, SCTR, SCYL1, SDAD1, SDF4, SDHC, SDHD, SEC14L1, SEC16A, SEC22A, SEC22B, SEC23B, SEC24B, SEC31B, SEC61A2, SEC62, SELE, SEMA3G, SEMA4B, SEMA4F, SEMA7A, SENP5, SEPSECS, SERF2, SERPINB4, SERPINB8, SERPINI1, SERTAD3, SERTM1, SETD1A, SETD4, SETD9, SFRP4, SFRP5, SFT2D1, SGCE, SGK1, SGSM1, SH2B2, SH3BP1, SH3BP5, SH3D19, SHANK2, SHB, SHROOM4, SIN3A, SIRT2, SKA2, SLC12A2, SLC13A3, SLC14A2, SLC15A2, SLC17A5, SLC17A6, SLC19A2, SLC20A1, SLC22A3, SLC24A2, SLC25A11, SLC25A32, SLC25A43, SLC26A4, SLC27A3, SLC27A4, SLC2A4RG, SLC30A10, SLC30A5, SLC35B3, SLC35E4, SLC39A7, SLC41A1, SLC45A3, SLC4A1, SLC4A4, SLC4A9, SLC52A3, SLC6A17, SLC6A9, SLC8A2, SLC8B1, SLFN12, SLIT3, SMAD6, SMARCA2, SMARCD1, SMCO2, SMCO3, SMCO4, SMG6, SMIM10L2B, SMIM7, SMU1, SMURF2, SNAI3, SNAP23, SNCA, SNF8, SNN, SNTA1, SNTB1, SNX1, SNX10, SNX15, SORBS3, SOX3, SP1, SPACA6, SPAG16, SPAG7, SPAST, SPATA31A3, SPATA31G1, SPEG, SPI1, SPIDR, SPINDOC, SPMIP5, SPNS1, SPNS2, SPPL2B, SPRTN, SPTBN1, SPTBN5, SREK1, SREK1IP1, SRP68, SRSF1, SRSF7, SRSF8, SSC4D, SSC5D, SSR2, SSTR1, SSTR3, ST8SIA3, ST8SIA6, STAG1, STAG2, STAM2, STARD13, STARD5, STARD7, STAT3, STAT4, STEAP1, STEAP4, STEEP1, STIMATE, STK10, STK3, STMND1, STOX1, STOX2, STPG1, STRN3, STXBP6, SUCO, SULF2, SULT1A1, SUPT3H, SURF4, SUSD5, SVIL, SWAP70, SWSAP1, SYNM, SYNPO2, SYP, SYPL2, SYTL5, TAB1, TACC1, TAF15, TAF1B, TAF6L, TAF8, TAMM41, TANGO2, TAOK1, TARBP1, TARS1, TAX1BP1, TBC1D12, TBC1D2, TBC1D31, TBC1D4, TBC1D5, TBL1X, TBL3, TCAF1, TCEAL2, TCEAL5, TCEAL8, TCF24, TCTN2, TDO2, TDRD7, TDRKH, TECR, TELO2, TEN1, TENM3, TEPSIN, TESK1, TESK2, TEX10, TEX30, TFAM, TFB1M, TFB2M, TFDP1, TGFBI, TGFBR1, TGOLN2, THAP3, THAP7, THBS3, THNSL2, THOP1, THY1, TIA1, TICRR, TIGD5, TIMM17A, TIMM17B, TIMM23B, TIMM8A, TIMP1, TIPE1, TLNRD1, TLR5, TLR8, TLX2, TMBIM4, TMCO4, TMED2, TMEM100, TMEM109, TMEM132B, TMEM132D, TMEM139, TMEM147, TMEM169, TMEM17, TMEM176A, TMEM198, TMEM200B, TMEM203, TMEM219, TMEM253, TMEM263, TMEM42, TMEM45B, TMEM63A, TMEM74, TMEM79, TMEM87A, TMPRSS2, TMPRSS4, TMX2, TMX4, TNFAIP8, TNFRSF10B, TNFRSF13B, TNFRSF8, TNKS2, TNNT2, TNPO3, TNS2, TOMM20, TOMM40, TOMM7, TOP1, TOP2B, TOR1AIP2, TP53, TP53I11, TP53I13, TPBG, TPH2, TPM4, TPMT, TRABD2B, TRAF4, TRAIP, TRAPPC10, TRAPPC13, TRAPPC6B, TRIB3, TRIM15, TRIM24, TRIM36, TRIM41, TRIM9, TRIP4, TRIQK, TRMT11, TRMT6, TRMT61A, TRPA1, TRPC6, TRPV4, TRPV6, TRRAP, TSFM, TSG101, TSLP, TSN, TSNARE1, TSNAXIP1, TSPAN18, TSPAN4, TSPAN9, TSR2, TSTD2, TTC12, TTC27, TTC28, TTC9C, TTLL10, TTLL5, TUB, TUBB8, TULP1, TUNAR, TVP23B, TXNL4A, TYW3, UBA2, UBE2D1, UBE2F, UBE2J1, UBE2R2, UBE2V1, UBE3B, UBE3D, UBE4A, UBE4B, UBR4, UCHL3, UCP3, UFC1, UFM1, UHRF2, ULBP1, UNC5B, UNC5CL, UNC80, UNC93B1, UNCX, UPF2, URB1, USP12, USP17L2, USP46, USP47, USP49, UTP3, VAMP4, VASH1, VCF1, VCPKMT, VGLL3, VLDLR, VOPP1, VPS13A, VPS16, VPS26C, VPS29, VPS35L, VPS37C, VPS4B, VPS72, VSTM2L, VWA5B2, VWA8, VWDE, WAPL, WARS1, WDR12, WDR19, WDR44, WDR5, WDR53, WDR77, WDR86, WDR88, WIF1, WIPI1, WNT10B, WNT5B, WNT9A, WWC1, WWC3, WWP1, WWP2, XCL1, XIAP, XKR7, XKR8, XPO1, XRCC3, XRCC6, XXYLT1, XYLT2, YARS1, YBX1, YES1, YTHDC2, ZBED3, ZBTB22, ZBTB24, ZBTB45, ZBTB46, ZBTB49, ZBTB6, ZC3H11D, ZC3H12B, ZC3H12D, ZC3H13, ZCCHC17, ZCCHC7, ZDHHC13, ZDHHC8, ZDHHC9, ZFAND1, ZFHX3, ZFP3, ZFP41, ZFP69, ZFP90, ZFPM2, ZFX, ZFYVE19, ZFYVE26, ZHX1, ZHX2, ZKSCAN1, ZKSCAN5, ZMYM5, ZNF101, ZNF124, ZNF132, ZNF136, ZNF180, ZNF182, ZNF200, ZNF213, ZNF215, ZNF22, ZNF226, ZNF234, ZNF25, ZNF280B, ZNF280C, ZNF285, ZNF296, ZNF304, ZNF311, ZNF324, ZNF331, ZNF33B, ZNF408, ZNF416, ZNF418, ZNF426, ZNF439, ZNF506, ZNF516, ZNF517, ZNF524, ZNF526, ZNF527, ZNF544, ZNF546, ZNF548, ZNF559, ZNF568, ZNF578, ZNF582, ZNF593, ZNF621, ZNF622, ZNF624, ZNF646, ZNF653, ZNF654, ZNF669, ZNF692, ZNF705D, ZNF708, ZNF718, ZNF721, ZNF740, ZNF765, ZNF774, ZNF784, ZNF823, ZNF827, ZNF841, ZNF845, ZNF85, ZNF860, ZNF91, ZNG1B, ZRANB1, ZSCAN1, ZSCAN31
Column: DataSheet2.XLSX-5-SUV39H1
Caption: Click here for additional data file

Paper: PMC8554124 (part 2 of 20)
